Paper: PMC5836852
Source: Rummagene, which extracts columns of genes from supplementary tables. Genes are given as human symbols even where the study used another organism, and not in the table's order.

Column: CPT-103-511-s002.docx-0-Protein
Caption: Supporting Information  Click here for additional data file
Genes (37): ADORA2A, BMP4, CDX2, CHRNA4, CSF2, CXCL8, EDN1, EGF, FGF4, FOS, GCG, ICAM1, IGF1, IL1B, IL2, IL6, INS-IGF2, JUN, LEP, MAPK1, MYC, NFKB1, NGF, NOTCH1, OAT, POU5F1, PPARG, PRL, PTGS2, PTH, SHH, TJP1, TNF, TNFSF11, TP53, VDR, VEGFA
